Gene lists read by software from the paper's tables and supplementary files (Rummagene). Names were converted to human gene symbols, whatever the organism studied; row order is not kept.

Genes (184): WNT8B, CXCR4, NLRP12, GGT5, CLEC4A, ARHGAP9, MMD2, ADAM28, ABI3, GPC2, MSANTD1, SLCO2A1, ABCA6, TXNIP, MMP19, SELP, TTLL6, TNS2, ALOX5, C5AR1, ANGPTL2, CD14, OCA2, NEUROD6, PIPOX, RUNX1, RASGRP4, PLAC9, CLDN1, SLCO4A1, SCUBE3, S100A12, CDKN1A, LIF, YBX3, ICAM3, DENND1C, CD53, ANKRD37, PLEKHG1, EVI2B, GJB6, NOD2, ABCC3, GSN, CCDC125, BBOX1, EMP1, GPNMB, CAPN3, CASR, MAP3K6, FOLR3, CISH, P3H2, PTPN6, ANGPTL5, OLR1, HCLS1, TREM2, HAVCR2, SNAI2, NR4A1, GPR34, SYK, CD44, CYTL1, ANOS1, ENPP1, CEBPD, KCNG1, FGL1, ITGB2, TBXAS1, MYOM1, ETNPPL, DIO3, FERMT3, CSF1R, SBNO2, RUBCNL, CD163, SCNN1D, MYO1G, KAZALD1, ELF4, ITGB3, CLEC1A, DYNLT5, TLR2, IL6R, LCP2, BIN2, MAOB, NEDD9, MASP2, TCAP, LCP1, CEBPB, PLAUR, PDE6G, HOXD3, ANGPT2, IL13RA1, IL1RN, CLEC6A, S100A8, DHRS9, LCAT, SLC15A3, SCNN1B, RCCD1, UHRF1, NCAN, FKBP5, APOLD1, CXCL16, MYO1F, CLDN19, CLEC5A, TINAGL1, MTHFD2, CAV1, TKTL1, ALOX5AP, ICAM1, ARC, PLSCR1, SPP1, TLR7, ITGA11, GPD1, LYVE1, NFATC2, SOCS3, ADAMTS9, TFEC, HCK, HK3, AGT, PILRA, ARRDC2, NFKBIA, ST14, BTK, OSMR, LYN, AQP7, FAM234A, PTPN7, MSR1, CD68, TAGAP, USP53, SLC66A3, TNFRSF1B, KLHL6, HAPLN1, FUT7, HORMAD2, RGS1, SLC1A5, SRGN, PLOD1, PDK4, PTGER2, DMP1, SLC4A11, VWF, LAPTM5, MRC2, DNTT, TGFBR2, SPI1, SLC11A1, NLRP3, TNFRSF6B, SFRP4, NEK10, ADAMTSL4, S100A9, RGS9BP, ITGAM, C5AR2
Column: 12864_2022_8306_MOESM2_ESM.xlsx-WTD_mapped_DEG-White-Tailed_Deer_Mapping
Caption: Differential gene expression analysis using edgeR identified **2**  Additional file 2. Differentially expressed gene lists

Genes (207): TLR7, RASGRP4, NOS2, MSR1, TLR2, BIN2, FMO1, NLRP12, VWF, ABCC3, CLEC5A, IL6R, CD163, ICAM1, SSNA1, PILRA, DDIT4, APOLD1, PLAC9, LCP2, CLEC6A, HS3ST3B1, SCNN1D, TFEC, DOCK2, PDE6G, CD86, FAM234A, HCK, DIO3, TAGAP, NEK11, IFI27, TREM2, FUT7, SLC11A1, PTPRO, RASD1, A2M, CD53, USP43, EHD4, LAPTM5, GSN, S100A8, FOLR3, S100A12, LCAT, KLHL6, HK2, TNMD, MYO1F, ALOX5, CLEC4A, SOCS3, NCAN, CCDC125, ABI3, IL1RN, CD300A, HK3, P3H2, PLAUR, CXCR4, SPP1, MMP19, APLN, TPSB2, PDK4, MAP3K6, MYOM1, TINAGL1, NFKBIA, CDKN1A, GPD1, HCLS1, GJB6, S100A11, MAOB, LYN, OXT, MLXIPL, DYNLT5, CLDN19, SELP, VNN2, NEDD9, CEBPD, SRGN, ENPP1, SNAI2, MT1A, IL13RA1, RGS1, CAPN3, MRC2, GPR183, INSR, PIPOX, TXNIP, MYO18B, MYO1G, GPC2, SNX29, SLC4A11, SLC2A5, OCA2, CDH19, ITGAL, ST14, ANKRD37, STK26, SCUBE3, MAFF, SLC1A5, TNFRSF1B, ITGB3, GPR34, RUNX1, ADAMTSL4, ADAM28, ANGPT2, CEBPB, ITGA11, CYP4F2, HP, CSF1R, CLEC1A, TNFRSF6B, CRYBB1, HAVCR2, ARHGAP31, ANGPTL2, ALOX5AP, CLDN1, ABCA6, EVI2B, ANGPTL5, FERMT3, CD68, NR4A1, NEUROD6, UHRF1, HAPLN1, FKBP5, CD44, ARRDC2, SYK, DENND1C, DHRS9, C5AR2, LCP1, TKTL1, DMP1, SLC15A3, LYVE1, CD14, ANOS1, SLC66A3, SBNO2, WNT8B, KAZALD1, SLCO2A1, BBOX1, FGL1, PLOD1, BTK, RUBCNL, ITGB2, NOD2, MT1E, PLSCR2, GDF6, RGS22, YBX3, SFRP4, MTHFD2, PLEKHG1, CPLX3, CAV1, GGT5, RGS9BP, ARHGAP9, SCNN1B, RCCD1, AQP7, TGFBR2, AGT, MYO7A, ICAM3, EMP1, GPNMB, C5AR1, CD36, OSMR, OLR1, NLRP3, KCNG2, MSANTD1, KRT7, TBXAS1, MASP2, ARC, ADAM8, ITGAM, SLCO4A1, ADAMTS9
Column: 12864_2022_8306_MOESM2_ESM.xlsx-Bos_taurus_mapped_DEG-Bovine_Mapping
Caption: Differential gene expression analysis using edgeR identified **2**  Additional file 2. Differentially expressed gene lists

Genes (14): CD68, LCP1, SCNN1D, ITGB2, C5AR1, MYOC, EMP1, GPNMB, ITGB3, TREM2, ABCC3, CD163, CD14, RGS1
Column: 12864_2022_8306_MOESM1_ESM.docx-0-Gene_symbol
Caption: manufacturer’s instructions. PCR primers were designed using Primer Blast [25]. PCR Primers (Supplementary Table **1**)  Additional file 1: Supplementary Table 1. Primers and annealing temperature for qRT-PCR studies. Supplementary Figure 1. Cluster dendrograms of gene expression profiles across sequencing batch and disease phenotype. Dendrogram prepared using log-transformed counts per-million. The clustering analysis considered all genes in the data, not just those affected by treatment. Supplementary Figure 2. Heatmap depicting the VST normalized abundances of the 40 predominant bacterial species detected in neural deer tissue. Species are ranked by abundance, while columns (samples) are clustered by similarity (Ward). Heatmap prepared in R using the pheatmap package. Supplementary Figure 3. Multiple exposures of Fig. 1

Paper: PMC8783489
